Paper: PMC4146706
Source: Rummagene, which extracts columns of genes from supplementary tables. Genes are given as human symbols even where the study used another organism, and not in the table's order.

Column: NIHMS612904-supplement-2.xlsx-Supp_Table_4-Supplementary_Table_4_Highly_mutated_genes_with_high_correlation_to_global_rates_of_gene_deletion
Caption: **Supplementary Table 1**
Genes (10): PRDM9 OR8K5 AFF3 PON1 TP53 CDH10 FBN1 CASP8 HRAS COL4A4
